Source: Rummagene, which extracts columns of genes from supplementary tables. Genes are given as human symbols even where the study used another organism, and not in the table's order.

Genes (6): RPS18, RPS20, RPS24, RPS28, RPS29, RPS5
Column: es5c05145_si_001.pdf-0-Page

Paper: PMC12355948
